Gene lists read by software from the paper's tables and supplementary files (Rummagene). Names were converted to human gene symbols, whatever the organism studied; row order is not kept.

Genes (149): PTGS1, CCKBR, XBP1, MET, GLI3, ESR1, DIO1, CACNA1A, HTR2C, ATF6, OPRM1, CEBPB, MYB, TPO, RARG, HRH3, PTAFR, SIGMAR1, UGT1A1, NR3C1, AHR, MTF1, HDAC1, CYP2C19, NR1H4, HIF1A, MAOA, TRHR, SLC6A4, ADORA2A, SLC6A2, NR1I3, SGK1, ESRRA, OPRD1, AGTR1, NRF1, PTPN12, HMGCS2, ADCY5, CHRM3, MMP2, TP53, AKT1, ACHE, CYP19A1, PPARA, CHRNA7, CYP2B6, SLC18A2, SIRT3, ELANE, LTB4R, POU2F1, CHRM2, BACE1, MAOB, OPRK1, TSPO, PDE5A, HTR7, SIRT1, SULT2A1, SCN1A, COMT, NR1H2, TACR2, HRH2, NFKB1, CCKAR, NFE2L2, DRD1, ADRA2B, RORC, CYP2J2, CHRM1, CHRM4, MMP7, CSNK2A1, PGR, GABRA1, BCHE, TSPAN17, SLC5A5, PAX6, CKB, VDR, SOX1, PPARD, TGFB1, AVPR1A, CSNK1D, HTR5A, EGR1, CYP2C8, DUSP3, PTGS2, KCNJ1, CYP1B1, AR, RXRA, ADRB2, SP1, CYP2A6, CREB3, CYP1A2, NFIA, SIRT2, H2AX, HTR4, PRKAA1, ATAD5, CYP1A1, TACR1, ABCB1, TBXA2R, ADRB3, ESR2, NR1I2, KCNH2, SMAD1, THRA, RARA, CYP2C9, ADORA1, PPP1CA, TSHR, GLI1, HSF1, HRH1, CYP3A4, NPY1R, NR1H3, PPARG, PDE4A, SREBF1, ADRB1, CYP2C18, CYP2D6, MMP1, NTRK1, HTR6, PTPN13, MYC, RXRB, PTPN9, SLC6A3, MMP13, CHRNA2
Column: ETC-42-340-s001.xlsx-SI-3_ToxCast_Assays-Unnamed_2
Caption: analysis. The extracts were analyzed for 225 pesticide and transformation products (Supporting Information, Table **SI**)  Supporting File  Click here for additional data file

Genes (13): CYP2J2, CYP1A1, PDE4A, HMGCS2, AR, CYP1A2, NR1I2, CYP3A4, ADORA1, NFE2L2, GLI3, CYP2B6, PTGS2
Column: ETC-42-340.nxml--Gene_symbol
Caption: 16 ToxCast assay endpoints that exceeded EARMixture thresholds in two or more sites (Table **3**)  Gene symbols, gene descriptions, and pathways for ToxCast assay endpoints with exposure activity ratios from mixtures of pesticides and pesticide transformation products (EARMixture) exceeding 10–3 in at least two sitesADORA1CYP1A1CYP1A2CYP2A1CYP2B6CYP3A4CYP2J2HMGCS2NFE2L2NR1I2PDE4AARGLI3PTGS2

Paper: PMC10107608
